Gene lists read by software from the paper's tables and supplementary files (Rummagene). Names were converted to human gene symbols, whatever the organism studied; row order is not kept.

Genes (463): NBN HAVCR2 SH3BGRL3 RGS1 CD226 RPL32 ANXA2R CPD PSMB9 ACTB VDAC1 MT-ND4 RHOA RPS28 PTPN2 IFNG ATP5F1E QTMAN RPL41 PAG1 CHCHD2 PPIA RPS3A NEDD9 ZBED2 RUNX2 ICA1 ATP5F1B UBC ABRACL FCRL3 TMEM50A NFKBIA FOS RPS13 STMN1 CCR7 POLR2L GALM CASP6 CAP1 AHI1 TMBIM6 PSMB6 MEA1 ATP5MC3 MT-ND2 LCP2 CORO1C ARID5B NDUFAB1 TSC22D1 CHN1 RPL39 TOX2 GZMB PSMA6 NR4A2 HIF1A MT-CO3 RPL17 ARPC2 PRDX1 LAT WIPF1 ELOB TNFRSF4 POMP SUB1 NR3C1 KLF2 SOD1 RAC2 PPP1CA CD40LG C1orf56 RNF167 PSMB2 NDUFV2 IFI16 RNF14 CD82 UCP2 COX17 SAMSN1 RPL10A SH2D1A SYT11 GLUL ABLIM1 EIF3I SLC25A5 ATP5MF RPL9 LY6E RPL31 ATP5MK NHP2 GZMK PPIB PLIN2 MSN LBH CTLA4 PLAC8 UQCR10 STOM FCMR RPS25 IFITM3 CD99 STING1 TBXAS1 RILPL2 BEX3 TTN FOXP1 RPS29 ITPR1 MYO7A DNPH1 RPL34 EPS15 PIK3R1 SUMO2 IL2RA BTG2 ACTG1 SNX6 GADD45B GET3 UQCRQ CTSD PSMB3 IL10RA UBE2L6 B2M DUSP4 RPL23A PPM1M COXFA4 LASP1 SMARCA2 FOSB TMEM167A RPL13A SC5D RPS6 PSMD8 RTKN2 YWHAQ SRI TMSB4X TAP1 CD69 PDE4D JUN IKZF2 DTHD1 RPS27 ARPC1B CD2 CD4 DYNLL1 NPDC1 ENO1 BSG TCF7 PKM CD200 KLF3 RPL7 HLA-B RPS18 GPI ARL4C CFL1 IFITM2 RGS2 GPR183 IL1R2 LAG3 COX6A1 CDK2AP2 CD6 TRAT1 SEC11C APOBEC3C ITGB2 TMED9 RTF2 SELENOT PDCD1 ATP5PF GNG5 PSME1 CITED2 SEC61G LIMA1 PTPN13 EBI3 ALDOA CD48 SMCO4 MYH9 ETHE1 ARL3 ITM2A LMO4 RPN1 BTLA ADGRG1 GZMH HMGB2 GAPDH FKBP5 FOXP3 RPS21 RPL3 FDFT1 WARS1 CTSB FKBP1A MT-CYB RPL30 NUDT16 TPM3 SCML4 LIMS1 NDUFS5 MOB1A RPS14 S100A11 MT2A TRPS1 ATP2B4 LDLRAP1 CKLF FABP5 CFLAR CCL4 LEF1 RPS23 RPL19 BRK1 TIMP1 ATP6V0E1 NMB H3-3A SLA HPGD ANXA1 MYL12B TOX CD3E SERF2 LDHA PTMS SPOCK2 TOMM34 YWHAB ITGAE ID2 DBI ID3 SRP14 COTL1 LYST ATP5MC1 ACTR3 PRDM1 TNFRSF9 SELL IRAG2 NFATC2 PSMA7 SSR4 H4C3 CD7 TGIF1 SORL1 ANAPC11 NUTF2 ARPC5 AKAP13 NDUFB3 RPS12 RPL27A KLRB1 ANXA5 CDK6 BTG1 CXCR4 NDFIP2 CD55 TNFRSF18 HLA-DPA1 RPS2 SIRPG RPL11 ROMO1 HSBP1 FOXN2 SEC11A CAMK1 IL21 POU2AF1 IFI44 CAPZB SNX9 CTSC UBL5 GABARAP CD151 PHPT1 SLC9A9 CDC42 SGK1 IFITM1 USP15 TXK TIAM1 BST2 TMEM63A ARHGAP18 RBBP4 BBLN ALOX5AP RAB27A RPL10 TNIP3 CPM PFN1 LAMTOR5 RPS20 CLIC1 RPS3 CTSW HCLS1 MYL6 IQGAP1 MIF DAPK2 IL7R TOB1 AP2M1 APOBEC3G TALDO1 UBB PGK1 FTL WDR1 CALR RPL5 ITGA4 PDIA6 RPS8 CXCR3 RNF19A ORMDL3 MT-ND3 C1orf162 ARPC3 PARK7 AREG ANKRD28 DYNLRB1 IGFL2 ELMO1 IRF1 NAB1 MYADM LSP1 COPZ1 NDUFA6 IKZF3 PSME2 PTPN7 CYSLTR1 ISCU RPL13 NKG7 IFI27L2 BHLHE40 TPI1 CD3D PGAM1 ITGAL ATM NAP1L4 METTL8 CAMK4 G0S2 CD96 RPL21 RPL36 RPL26 PDE7B TMSB10 RPL36A NELL2 TOMM7 SPTAN1 ACTN4 WDR83OS PSMC4 THEMIS CD59 NUDT21 BANF1 GPX1 IL2RG SMCHD1 RPL35A SH3YL1 SAT1 PHTF2 RABGAP1L SRGN STAM GPRIN3 COX7B RPS5 RPS10 SUMO1 RIPOR2 RPS27A MTHFD2 EEF1B2 CIB1 BACC1 COX8A MT-ND1 RPLP2 PRKAR1A RPL38 CHMP2A RPL14 ENTPD1 BCAP31 MICAL2 LAPTM5 DDIT4 CTSH CBLB RORA PPP1R7 ICAM2 NDUFA2 ENSA TANK MRPL51 ARL6IP5 CCDC167 SLC2A3 RBPJ ZEB2 GBP5 CCR8 IL6ST MAF SEC61B CXCL13
Column: 41467_2026_76101_MOESM3_ESM.xlsx-Tconv-CXCL13-gene

Genes (265): TNF DUSP10 S100A6 OXNAD1 ZFP36 R3HDM4 UGP2 FANK1 SYTL3 RTKN2 DOK2 FOXP3 IL7R DNAJB4 LIME1 PTGER4 FOSB MT-ATP6 GIMAP4 TRAPPC1 YBX1 CD27 BAX ZBTB16 BTLA NINJ2 PBXIP1 RPS13 CMTM7 FKBP11 AQP3 TRIR RPLP0 RAP1A CALM3 CPNE2 LIMD2 FOS ATM RPS3A MT-ND3 FTH1 ANXA1 TSHZ2 DNAJA1 CBLB TRAT1 S1PR4 CTLA4 HLA-DRA MYO1G B2M JUN CASP1 TESPA1 TLE5 CARD16 IL6ST ST3GAL1 OPTN PPDPF HLA-DQA1 C12orf75 IL32 SCML4 GNB2 PRDM1 HSPA1A CLIC1 GPR171 MT-CYB CMTM3 CAPN2 SIT1 CCR4 AIF1 HLA-DRB1 SAMHD1 HLA-A CCDC141 CTSW CCR10 HPGD OCIAD2 HLA-DPA1 SUSD3 ICAM3 DNAJB1 NKG7 FABP5 CD69 GMFG CXCR4 GLUL STOM ARID5B PPP1CA TNFSF8 PLAC8 RGS1 NIBAN1 ARHGDIB GZMH IKZF2 LGALS3 PPP1R18 MT-ND4L EEF1B2 LTB HSPE1 SERINC5 FCMR KLRB1 HOPX HTATIP2 STAM CCR7 HSP90AB1 SUMO2 GZMK SHMT2 FTL S100A10 IRAG2 PMAIP1 BTG3 STAT4 CTSC TC2N LSP1 UCP2 TUBB CD40LG KLRG1 RPS27A RPL31 IL2RA MT-CO3 FKBP5 HLA-DQB1 TIGIT GYPC CORO1A RBMS1 MGAT4A TBC1D4 PTPRCAP SH3BGRL SCAND1 CDC25B RPS5 TTN VAMP8 CXCL13 C1orf162 NHERF1 MT-ND1 PYHIN1 SCML1 NCF4 GZMA CH25H SKAP1 USP15 PPM1G INPP4B ANXA2 RCSD1 ANKRD28 CSK GBP5 CD52 GSTK1 EID1 SEPTIN9 HERPUD1 BHLHE40 EVL CCL5 BIN2 AP3M2 FAS TXNIP ZYX AREG GZMB SELPLG TCF7 CYSLTR1 RBPJ BATF NUCB2 CCL4 RHOG IL10RA HLA-DPB1 LCK HSPD1 CCR6 ABLIM1 HLA-C ARPC1B TXK CD74 ISG20 TENT5C HLA-DMA RPS12 TUBA1B HSP90AA1 UBE2D2 EPB41 GLRX CCM2 HSPH1 TMEM243 S100A4 HLA-DRB5 CD96 TTC39C CORO1B H4C3 VAMP5 CITED2 MT-CO2 PFN1 HSPA1B ANXA11 TBC1D10C SAT1 SLC2A3 EMP3 HSPA5 NR4A1 THEM4 GBP2 RGS2 YWHAB PCBP1 NR3C1 GCHFR RPS14 NELL2 MT-ATP8 NOSIP SYNE2 ITGB1 OAZ1 CCNI CD247 RPS27L SH3BGRL3 SGK1 CTSA CYBA IRF1 ID2 LAG3 STMN1 HSPB1 ITM2B THEMIS GIMAP7 TRABD2A CD55
Column: 41467_2026_76101_MOESM3_ESM.xlsx-Treg-CM-gene

Genes (514): MYO1G HSP90AB1 SLC9A9 SUB1 RPS8 LCP2 GPR171 CCND2 FOXP1 IL2RG JAK3 SP140 SERPINH1 C12orf57 PSMB6 HLA-F RPS29 HLA-E PRDX3 TAPBP NICOL1 CFL1 RPS13 ARL6IP5 NDUFA6 CCDC167 EPSTI1 TAGLN2 RPL10 CEACAM4 PPP1CA ERN1 CYSLTR1 BAX PGAM1 RPS27A ADGRE5 VIM S100A4 RPS12 LY6E RPS4Y1 RBMS1 RPS2 ACTN4 NEDD9 PDE4D PDCD1 TANK RPL9 RESF1 LEF1 CALR DNPH1 PSME2 ACTR2 HLA-DPA1 FKBP1A BHLHE40 PSMA7 JUN ACTB RPL32 EEF1B2 PSMB2 TMSB10 ARPC2 CD3D UBC MACF1 CTLA4 MCL1 CXCR6 HLA-DQA1 MYL6 SH2D2A TUBB GNG5 RPL13A YWHAQ GPRIN3 COX8A EMP3 RPS15A PHLDA1 FYB1 H3-3B DBI SLC7A5 CLIC1 BST2 COPE SLC25A5 HLA-C PGK1 VAMP8 SH3YL1 RPL13 ABRACL LDHA MYL12B ACTG1 OASL LRRFIP1 ST3GAL1 ENTPD1 IFITM2 NOP53 BBLN RPL23A APOBEC3C CD52 GAPDH NFKBIA CARD16 THEMIS ATP5MF RPS14 THADA SAMD3 H3-3A CD7 CACYBP CMC1 S100A6 MX1 JAK1 RPL12 MAST4 PSMA6 PSMB10 TNFRSF1B RPL38 CD82 HERPUD1 RHOA CD96 MSN TUBA4A RPS6 RPL26 ATP5F1B IL7R NIBAN1 EPS15 CXCL13 LAT IFITM3 HLA-DRB5 FAS PTTG1 IL2RB PSMD8 PABPC1 PSMA5 NELL2 IFI44 CCR8 ANXA5 TMEM50A RPL4 TNFRSF9 GRAP2 ANAPC11 CD6 ORMDL3 RPL37A PRF1 CAPG WDR1 CORO1A RPS9 UBL5 GNG2 CD58 RPL31 RPS28 RNF213 PRDM1 CAPZB OAZ1 CCR6 RPL21 CFLAR SPOCK2 CCR4 SYNGR2 PIM2 COX17 SERF2 CDKN1A HLA-DRA CCL4 RNF19A CCR7 ZC3HAV1 MT2A PLIN2 COX6C GLRX HLA-DPB1 BRK1 CD84 RPL37 DDIT4 IFI35 ACP5 STAT1 BTG3 GBP1 NR4A1 COX5A SYT11 GLUL SLAMF1 HLA-B SEC11C SELL PTPRC ITGA4 TNFRSF4 RPS21 ANXA2 PSMB9 CTSC PMVK HMGB1 CD4 BSG ALOX5AP CDC37 FKBP5 FOS STAT4 SYTL3 LCP1 ATP5F1E RPL30 BATF RPL36A AHNAK RAC2 IQGAP1 RPS5 RNF167 EMB GCNT4 CTSB IFI16 MRPL51 RPL17 RPLP2 TIPARP IL32 TC2N SUMO2 ZFP36 OGT ID2 NKG7 HNRNPLL ITGB2 SEPTIN1 PSMB8 UBB HLA-DMA LGALS3 ARPC5 REEP5 RPL27A GZMA MAP4 RPL10A TNFSF10 PFN1 RPL8 PPP1R18 TXN GLIPR1 UBE2L6 HSPA8 HOPX LAG3 GZMH TXK TAP1 GALM COPZ1 MTHFD2 DUSP1 RPS27 RPS3 ITGAE STIP1 DNAJB1 CALM3 PTPRCAP NFATC2 IKZF1 SH2D1A COTL1 HLA-DQB1 CKLF PHPT1 SLA IFI6 NR3C1 SMC4 NINJ2 CD40LG CD99 CTSD ROMO1 AKAP13 OAS1 MAF RPL7 HMGB2 CD70 RPS20 PARK7 RPL11 EIF4G2 YWHAZ HNRNPA2B1 KLRB1 RPS23 MYO1F IFITM1 OSTF1 ARHGDIB H1-2 DIAPH1 RPN1 STING1 RPL34 JPT1 FOXP3 XAF1 ANP32A ITM2A SESN3 EIF3E KLF6 DUSP2 TNFRSF18 HLA-DRB1 TOB1 PPP1R15A NAMPT SIRPG HLA-A SELENOT CTSW ATP2B4 SH3BGRL3 FLNA TMED9 RTKN2 CLEC2B ACTR3 CRIP1 ZFP36L1 ITPR1 DUSP4 SLC2A3 HSPA1B RPS15 PARP8 RPL35A C12orf75 SPRY1 PAG1 IKZF3 CD226 SQSTM1 GBP4 ATF3 TMBIM6 CCL5 RPL3 STOM TM9SF2 RPL5 ANKRD28 ARPC1B RPL22 ANXA6 CKS2 LAPTM5 PHTF2 RABGAP1L S100A11 LGALS1 HSPA5 HSPH1 LPXN RPL18A TLN1 COX7B ICOS NAP1L1 WNK1 RPS16 VCP RPS4X PPIB H2AZ1 PDIA6 SYNE2 FRMD4B RPL35 RPS3A TIMP1 TYMP LMNA RPL14 DNAJB4 CHMP2A SAMD9L B2M GZMB ITGB1 IL1R2 IFNGR1 VDAC1 PKM NR4A2 SELPLG CD28 HPGD MAL SCML4 ANXA1 RPS17 HSPD1 HSPB1 RPL39 MT1E CNN2 GZMK DYNLL1 RPL36 LIMS1 GBP5 RPS18 UCP2 AREG PRDX1 HSPA1A ARPC3 TFRC CAP1 CORO1B GLIPR2 SRGN SSR4 IFI44L HSP90AA1 GABARAP BTLA NOSIP RPL19 RPS25 RBPJ SPTAN1 ATP5MC3 GPX1 TPM4 DNAJA1 TPM3 CXCR3 CST7 SEC61G ITGAL ALDOA IDH2 OPTN DOK2 TNFAIP3 TNF LSP1 ARAP2 RPS10 COX6A1 PTGER2 ARF5 HCLS1 PSME1 CD2 ISG15 TSHZ2 CD74 LYST APOBEC3G GBP2 TPI1 SEC61B PTPN22 MYH9 MYC PTPN7 LASP1 ENO1 S100A10 FABP5 ELOB IFI27L2 PSMB3 HSPE1 SGK1 SAT1 KLRG1 RPL41
Column: 41467_2026_76101_MOESM3_ESM.xlsx-Treg-N_Q-gene

Genes (835): EFHD2 RAB5IF RPL29 CD58 HLA-DRB5 PGK1 NAMPT PPP1R18 RPL23A SHKBP1 RAB9A CD63 RPS9 SUSD3 GABARAPL1 POLR2E GTF3C6 ARPP19 ZYX COX5A HPGD FCRL3 NCR3 PARP8 AQP3 NOP10 PHLDA1 LYST SDC4 RPL12 GNG2 RPS15 NDUFB4 LIMD2 CCNH LAYN MYL6 CST7 PRDX1 TBC1D8 CTLA4 JAKMIP1 SPOCK2 HMGN1 ARF5 MT-CO3 ATP5F1C HAVCR2 FTH1 SERPINB1 MAP1LC3A COX7A2 TERF2IP TNFSF8 LGALS3 CD79B RPS3A NDUFV2 MRPL33 ISCU PSMB3 SCP2 ZFAND5 ABLIM1 THEMIS TXNDC17 RPL13 IL32 CSK NDUFAB1 RPL38 NDUFB10 CCNG2 CLEC2B MCL1 CD69 SUMO2 CAMK4 TBCB YIPF3 RPL10A TUBA1B CH25H CTSS TPT1 PSMB10 LTA MAT2B CXCR3 GMFG CKLF LSP1 ITGB2 HLA-DRB1 PTGER4 SP100 DNPH1 RPLP1 CD27 AKIP1 RPL34 PSMD4 GCNT1 HSPA1B OTUD5 REEP5 SPATS2L CCL5 PMVK COX6A1 SSNA1 CD28 ZBTB38 MT-ATP8 RHOF CIAO2A ASB2 H3-3A FKBP11 SLC25A5 CD2 TMCO1 F5 MRPL52 GBP4 COMMD7 CSTB RTRAF ITK COX7A2L DYNLRB1 SHMT2 SNX5 MDH1 BUB3 IKZF4 ZC2HC1A ICAM3 CD247 UBC ATP6V1F RPS15A ANXA7 MZB1 JAK1 RPS17 MAGEH1 RPL32 ZNHIT1 LAG3 ETV7 PIN1 RPL27 CAPN2 RPL10 STARD7 RESF1 CARD16 DUSP16 PMAIP1 FKBP1A PAIP2 GSTO1 PRDX5 NDUFB1 SFT2D1 COPE TXNIP HLA-DQA1 CHST11 LAT UBE2D2 TUBA4A HCLS1 CORO1A CLEC7A RPL39 PTPN7 CCNI TNFRSF13B FANK1 DPP7 TMT1A SUMO1 TENT5C RPS20 RPL30 TANK TCEA1 JPT1 RPS14 GABARAP ISG20 HLA-DMA AIF1 PRR13 CEMIP2 ENTPD1 ARL6IP1 TMEM59 SASH3 DOK2 UBB CD55 CFL1 CCNDBP1 GADD45A AP2S1 TMBIM6 TAP1 RBKS CD96 GPI RPL7A STAT1 LIMA1 CCR8 HLA-DPB1 MAML2 NDUFC1 STAM HLA-B VAMP5 DDB2 FAS STK17B IRF1 CXCR6 SC5D PPP2R5C CYRIB CYBC1 FAM110A CD3D IRAG2 BST2 LRP10 CRADD MAP4K1 PRNP SIRPG DBNL S1PR4 SERINC5 EEF1B2 NR4A2 ATP5F1E LEF1 IL2RA ITM2B ATM LASP1 ZFP36L2 TC2N RGS1 RHOC IL21R RNF7 RPS6 ITGB1 RAC2 MT-ND4 HOXB2 RFTN1 RPS27 NCF4 PPP4C ANXA1 NELL2 KLRB1 RPL13A EIF3E H3-3B SELPLG ID2 CCL4 CCND3 C3AR1 HERPUD1 RPL18A S1PR1 GLUL RPS28 CDC42 SEC11C PIK3R1 MT-CO2 ARPC2 GNG8 LTB RPL17 MAP1LC3B AKIRIN2 IL1R1 NHERF1 SPCS1 CTSD AP1S2 ARPC1B HLA-A BCL2L1 RPL28 PSAP TADA3 PPP2CA LAPTM4A RPL8 SH3BP1 CREB3L2 CCDC107 LY6E CYSLTR1 FERMT3 RASSF5 RAC1 GPR183 CISD2 UTS2 TRABD2A PSMB6 UBE2N TSPO PBXIP1 SH3BGRL PTPN22 UFC1 SLAMF1 SQSTM1 FKBP5 RPS29 DRAP1 MT2A PSMC5 NCOA3 RPL4 MPG B2M RPS8 RPS27L TXK CXCR4 SCML1 GET3 RPS16 SF3B6 LDLRAP1 SLC2A3 H4C3 ENO1 RIPOR2 BRK1 PSMB2 FAU TNIP1 ARHGAP30 SH3BGRL3 RCSD1 NDUFS6 FABP5 TYMP YPEL5 TAGLN2 RAP1A BBLN PPM1G ROMO1 CASP4 LCP2 AGTRAP NUDT5 UBL5 S100A11 HSPA1A HOPX NDFIP2 RPL5 NDUFA2 ATP5F1D PSMA7 ATP6V1D GLRX BEX3 CSF1 TMSB10 MAF GPX1 FRMD4B OAZ1 RPL36A NACA LDHA TPI1 PRDX3 ABI3 FOSB ISG15 BAK1 TBC1D4 IL1R2 PRKAR1A ATP6V0E1 INPP1 ALDOA ECH1 TMEM50A YWHAE RNF213 CD177 GZMA ACTB MAP2K3 MT-ND1 IFI6 LAMTOR2 PTPRCAP POU2F2 LPXN ARF1 TLE5 MRPL41 SERBP1 BAX PIM2 SCAMP2 ANXA11 ATP5MF NUCB2 WDR1 YWHAB CITED2 RPL9 CNN2 NDUFC2 DUSP10 LAPTM4B SNX3 RPLP2 UBE2D3 SCML4 CCDC69 HNRNPLL TNFRSF18 TMED9 RPLP0 PPP1CA PELI1 HLA-DPA1 VAMP8 HNRNPK LAMTOR5 ACTG1 ZFP36L1 EEF1A1 GCHFR ACTR3 CCND2 ARPC3 TOB1 CTSC NDUFA13 PHTF2 FMNL1 TXN TMEM154 RTKN2 HLA-C ANXA5 NEDD8 COX5B COX6B1 C1orf162 RPS18 PSMA4 SYNGR2 COA3 NKG7 RHBDD2 OPTN R3HDM4 SDF4 PSMB8 SF3B5 MICAL2 TNIP3 CCL20 PKM PSMD7 POMP CTSB SARAF C14orf119 PLAAT4 LCK PSMD8 MAN1A2 NR3C1 SH2D2A ID3 CALM3 ARPC5L LIMS1 PPP2R1A INPP4B CFLAR FIS1 GRSF1 MAST4 CCDC32 S100A6 TGFBR2 ATOX1 HIGD2A UQCR11 GPR171 UCP2 RPL6 RNF167 TESPA1 IFITM1 CTSW TRAT1 RPS4X SH3GLB1 PSME2 RHOA RPL41 BUD31 SH2D1A GIMAP5 CAPZB TOMM7 VCF1 ACP5 UBE2L6 GNAI2 IFI35 NPTN GPR18 TSC22D4 IL12RB1 MIEN1 ARHGAP15 RPL27A NOSIP GEM FHIT TALDO1 APOBEC3C GUK1 PPDPF TPM3 PARK7 AREG RPL11 GZMK TMEM243 TPP1 RBMS1 COX8A OAS1 SRP14 HTATIP2 PSMA5 CD4 RPS12 TBC1D10C SELENOT ERN1 CCR7 RPS23 NDUFB5 ARHGDIB MVP NDUFB3 RBX1 MRPS6 NT5C MT-ND3 FOS RPL3 ELOVL5 ZBTB16 MT-ND2 CORO1B ADTRP RPS13 PCED1B CAP1 RPS3 NIBAN1 ATP5ME HDIP1 PFN1 LYPLA1 ZNRF1 HLA-DQB1 GALM IKZF2 NINJ2 UBA52 COPZ1 CD7 AP3M2 RPSA ACTA2 PCBP1 RPL37 COTL1 NDUFA6 TNFRSF1B AURKAIP1 NICOL1 CAST PMCH GZMH CMTM3 RALY GNLY TSPAN5 GIMAP4 MT1E MYO1G SLC25A3 STOM RPL36 GZMB SIT1 PHACTR2 CASP1 CLIC1 COMT LGALS1 TRIB2 PSMB1 CYBA IL12RB2 FBXW5 PYCARD MGST2 FKBP8 SAT1 SKAP1 GBP5 HS3ST3B1 PABPC1 S100A10 MT-ND4L RPS25 FCMR TRAPPC1 CD82 GK TBCA CD70 CCM2 KLRG1 UTRN MT-CYB CLTB EPSTI1 STN1 ADA2 HERC5 RPL35 ATXN7 GAPDH TRIM69 TNFRSF14 CBX3 RPL21 SERF2 IL10RA CCDC167 LAIR2 RPL14 ARL6IP5 IL7R ALOX5AP RHOG RAB11B PGAM1 RAB10 PLAC8 ARID5B RNF181 YWHAZ PHPT1 DBI CD48 FOXP3 PPP1R7 IGFLR1 BLOC1S1 ICA1 SEC61B PRDM1 PRDX2 BSG CD79A SOD1 TNFRSF4 GABARAPL2 MRPL51 PSMC3 ERH TNFRSF9 ATP5F1A ACTN4 RPL35A STING1 ANXA2 SCAND1 UQCRFS1 APLP2 TCF7 RPL31 TSHZ2 RPS27A TPR RPL26 MYC RAB11FIP1 RPS5 UQCR10 RPL19 ICOS RPL18 GNB2 CHMP2A CADM1 TRIR NDUFA1 DYNLL1 ATP5MC3 IL2RG ARPC4 SGK1 CD59 AP2M1 PSMB9 LEPROT HPRT1 SUB1 WDR83OS REXO2 HLF VASP SNX17 YWHAH CUL9 CPNE2 LAMTOR1 RPS7 SURF4 EMP3 EID1 RPS19 CMTM6 MYL6B IFNAR2 ZNF331 SOX4 BTG2 ATP6V0B RASGRP1 ADI1 RPL37A TMEM258 ATP5F1B CARHSP1 ANKRD10 IL2RB TAGAP RPS21 CACYBP COX17 RPS10 SAMSN1 RPL22 CD74 S100A4 ZNF10 RNF187 CLTA GATA3 BTG3 BACH1 PAK2 SEC11A UBE2B CHCHD2 MPC2 HLA-DRA TM9SF2 UGP2 GBP2 PFDN4 CD40LG KLF2 DUSP4 RBPJ COXFA4 GIMAP7 SEC14L1 TPM4 MGAT4A VCP CDIP1 POLD4 LPAR6 BATF CTNNA1 PARP1 GNG5 HNRNPA3 CTSA PFKL STMN1 IFI27L2 PTTG1 TIGIT PRELID1 ELOB ATRX IQGAP1 PET100 DYNC1I2 SH3KBP1 RPL7 COX7B TLK1 H2AJ ARHGAP9 CXCL13 UQCRQ
Column: 41467_2026_76101_MOESM3_ESM.xlsx-Treg-EM-gene

Genes (1303): TNFSF8 BIN2 PGK1 IKZF2 SELENOH PSMD8 RASGRP2 AP3M2 SYT11 TRMT112 AAK1 FERMT3 COX17 SLIRP IRF4 MT-CYB EMC4 CCDC6 C1orf56 TERF2IP MESD FDPS TXNIP CYTIP EMP3 ACOT9 GRB2 PSMA2 HLA-DRA IFI35 COPB2 INPP1 CST7 INPP5F PAIP2 SFPQ PDGFA MT-CO3 KDM6B CTNNA1 UBB SSBP1 IKZF4 MRPL33 FABP5 PRNP MT-ND1 FMNL1 ZNRD2 TMEM208 H3-3B EIF4E MTHFD2 PSMD4 PSMB7 HLA-DQA1 RPL23A MSI2 CCT7 RGS3 SNX10 EIF6 TRIB1 ARHGAP15 SZRD1 ATP5MF PRDX1 UQCC2 XRCC5 SNU13 CIAO2B NUP62 RNF125 GTF3C6 KLRB1 RPL39 IL12RB1 UCP2 FBXO32 TIMM13 TRAF3 PTBP1 PPP2R1A RPS2 PBX4 RPN1 UQCRC1 TIGIT FCRL3 LTB MRPL54 CREM FIRRM IL6ST ADA2 PPP4C ACP5 RER1 SNX5 COX5A THEMIS SASH3 TXNDC17 HNRNPF FKBP11 RPL27 NOP58 HLA-DRB5 RILPL2 CD83 B2M GLRX3 NFKBID NKTR GADD45B MAP1LC3A ARPC2 SERPINE2 LAT CAPZA1 UBA2 LCP2 MAT2B RPS9 DBNL ADD3 ACADVL HTATIP2 ARF1 PLP2 FAS RGCC PKM LDHB SLC25A5 UXS1 PFDN5 UBASH3B RAN B3GNT2 RTRAF ARL6IP5 AHSA1 PELI1 SPN EEF1B2 UBE2D3 YWHAZ RPL14 CORO1B PDCD1 SURF4 ID2 NDFIP1 TAGLN2 TUBB4B STAT5A PTMA RPL18 CAMK1 LAPTM4A LSM10 ERH RPL7A IFI27L2 ARF5 THADA FOXP1 DUSP2 GATA3 VPS25 ANXA2R ACTG2 FAM174C CSF1 PHACTR2 ZNRF1 SLAMF1 RARA CNOT6L CD52 DDHD1 EBNA1BP2 GEM HSBP1 CD7 PSTPIP1 MIF GIMAP4 HDAC7 GZMA BZW1 GTF2A2 IER2 NCOA5 LYST ICA1 FAM53B FUNDC2 CD3G PSMC4 IKZF3 SELL RPS17 RNF187 CD44 DUSP16 PRMT1 SAR1B SPPL2A TNF SLC39A1 PSMB2 SNRPE ATP6V1F SERINC5 PTPN6 RPL12 TNFRSF18 COX6A1 HNRNPA2B1 CYRIB PHPT1 MDM4 GZMK KLRG1 MPDU1 SNRPC KCNN4 PSMD7 ISG15 NAP1L4 JPT1 VAMP8 RPL8 PUF60 PPP2R5C DONSON RAB11A HPRT1 ATP5F1A EIF4A1 SLC25A38 PHLDA1 LRRC61 AP2S1 KPNA2 BUD23 IRF5 ACTB SMCHD1 SERBP1 CTNNB1 SEC61G RNF181 CPNE2 RBM8A PTPN22 LAG3 HSD17B10 RAB5IF NHP2 RPL18A ABCF1 CLEC2B NDFIP2 SRSF3 EEF1D SNRPD1 UBE2L6 RPS29 DDOST AMD1 YWHAE OTUD5 LY6E RPL36 TIAM1 TUBA1C CRADD PSMA4 NDUFS5 TOB1 GNG2 EVL FKBP4 RPL31 ARPC1B SRSF7 FIBP BCL11B RBPJ RRP7A RELB RHOF MAP2K3 PTTG1 HSPA1B ODC1 RPL37A IZUMO4 TMEM258 RPS28 SNRPB NDUFC1 ABRACL ODF2L RHOG SRP14 SH2D2A WDR1 TYMP STMN1 GPATCH4 NAXE PRKAR1A MYL6B EMC6 GART GBP5 ESYT1 MRPS12 TRIM69 G3BP1 GUK1 CAMK4 ZBTB20 TAX1BP1 NPTN TMED9 SLC4A7 PSMA7 TPT1 HNRNPLL SMS CMC2 TGFBR2 RPS15 RNH1 P4HB EMC7 COMT LSM2 SCML1 CD59 BACC1 PAK2 TNFRSF8 ATP6V0B RPS4X PTPN7 HIVEP3 PSMC5 RPL10A PRDX3 SC5D PSMD1 GPR183 TNIP3 NR4A3 SRGN SUMO1 SLC25A3 ATXN7 TPP1 NME2 RHBDD2 RPS16 DNAJA2 KPNB1 COX7B RTF2 CEMIP2 GOT2 ARPC3 MAPKAPK3 SEC14L1 BEX3 CDIP1 RBMS1 NDUFS6 SNRPG NAB1 ELF1 SYNCRIP NAPA CD247 AKR1A1 SDC4 UBXN4 SYNE1 SLC5A3 CAP1 CCT8 LEPROTL1 SPCS1 CBFB PARP8 CCR7 SERPINB1 HSPA8 HERPUD1 PSMD3 SERF2 CYB5A HAPLN3 DOK2 MT-ND3 EMD TSPAN5 GK ID3 SRM STAM ANAPC11 IER3 MAML2 RPL23 EIF4H NDUFB2 DYNLL1 ZBTB16 DCTPP1 ATP5MC3 MIIP GALM EWSR1 MRPL52 NDUFB1 SNRPF CCDC47 ETV7 SEC61B CD63 ARPC5L LIMA1 RPL13 RPL41 NUCLEOLIN IL1R1 ERN1 EDF1 TNFRSF1B TALDO1 ANKRD10 RPL24 PTGES3 ANXA6 ABLIM1 CHMP4B RPS12 NDUFB4 NEDD9 TSPAN17 ANXA11 LPAR6 SLC16A1 ISCU LAYN ZNF706 S1PR1 GIMAP1 HCLS1 TRABD2A MRPS7 RACK1 RPS10 HAVCR2 CCNH BANF1 RAB8B EIF3L TNIP1 SF3B4 RHEB EED DYNLRB1 PPIA CCDC167 RUNX3 CHCHD1 DESI1 DIRAS3 ZFAND5 EEF1A1 CDK6 ACTR2 AK2 PLAAT4 GNA15 CLTA CCR4 IL2RA SF3B6 NELL2 TNS3 COX6B1 TRAF4 HSP90B1 SPOCK2 WSB1 JAK1 TNIP2 RPL3 RPN2 RPL9 RPL6 DDX21 FANK1 CHCHD2 ZC2HC1A ZMAT2 PTMS RIPOR2 TOMM7 NAGK TXN HSD17B11 ZC3H7A IL18R1 CAPZA2 MYO1G TSHZ2 EIF3E TRAPPC1 ELOVL5 TMED10 BACH1 RANBP1 CANX RPL11 FRMD4B HNRNPC HOPX ANKRD28 PSMB1 CCDC66 SOCS1 MRPL17 NSF RBM19 EIF4G2 ZC3H12D SLCO4A1 ATP1B1 MEAF6 RPL26 TXK CCND3 LASP1 ASXL1 POLR2L BRK1 CCL5 AFTPH CLTB PEA15 SEC13 KLF10 TNFRSF9 TIMM17A ATP6V0D1 NDUFAF3 DDB1 HMGB2 UQCRQ MYDGF CALM3 GPR65 SLC1A5 RPL7 LAMTOR5 SOX4 RTCB HSPA1A NICOL1 PSMC2 UBA1 HLA-DQB1 CD27 CCL22 UBE2I NFKBIA LNPEP ZBED2 CCL4 LY9 COMMD1 AIP NINJ1 VDR GRSF1 PAM TUBA4A RNF167 PTGER2 ANXA5 EVI2B ILF2 CCR6 SDF4 RPL37 LMCD1 EPSTI1 JUN FKBP5 SKP1 SIRPG SPATS2L SRSF5 RPS8 MT-ND2 BSG ACTG1 RPS27 ZC3H15 ENTPD1 LEF1 MTCH2 CDC42 HLF ADK APOBEC3C LYPLA2 WNT10A IRF1 IRAG2 PLAGL2 BUD31 ATOX1 CDKN1A NOSIP CISD3 PSMB6 TASL TMEM50A RPS23 CDC37 TMX1 CCT3 MDH1 CCDC12 NMRK1 BOLA3 ITM2B PMAIP1 TAP1 SORL1 VAMP2 UBC AIF1 SCML4 ZBTB32 PSMD11 CKLF USP12 CLEC7A SCAMP2 POLR2E STARD7 PLIN3 BATF RPL10 ALOX5AP HLA-DRB1 COXFA4 PRELID1 FUOM RPLP1 CELF2 PSMB9 PSMD13 HLA-F GZMH GPX4 RFTN1 PEF1 ZFP36L1 SP140 IMP4 CACYBP RPS6 ATP5F1E IER5 CD4 NDUFA3 UBL5 EIF3I HSPA5 EIF4A3 RPS4Y1 AURKAIP1 MANF EPHX2 VDAC1 MTHFD1 SPON2 PSMB8 YWHAQ ZC3H12A EIF5B STING1 CD74 ATP5F1B YWHAB NDUFA6 PPP2CA PSMD2 PIK3IP1 VASP MYL6 HLA-E TMBIM6 CKS2 ATP5PB SAT1 FOXP3 HNRNPM SRSF2 PLAC8 HYOU1 MRPL14 NKG7 PTGER4 PSMD14 PMVK HSPA9 SNRPA1 MRPL13 CD58 CD80 SLC75A1 HNRNPDL EIF3A HNRNPH3 NFE2L2 CUL9 ACTR1A DPP3 RPA3 NUDT5 TC2N RPL27A LDHA IL2RB PDCD4 CHD4 TMEM205 PPP4R2 ENO1 CCT5 TNFRSF4 LSP1 N4BP2L2 NRBP1 HSPD1 SUMO2 RBX1 PSMB10 TPMT PHB1 OXNAD1 GLUL CD69 COX7A2 RPL36A CCND2 CYC1 POMP SH3YL1 BTLA CADM1 EIF5A MRPL4 TFRC PPP1R7 HNRNPU CH25H BAK1 CD79A IL16 CCDC124 GM2A SARAF CSRNP1 HNRNPK IL12RB2 CD48 TRAT1 UBE2D2 NDUFB6 ACTR1B RPS11 SAMHD1 RHOC MGAT4A ACSL4 RPL35A STK4 CCT2 TMCO1 JUNB RPL22 HNRNPA3 NUDC PDAP1 VCP XIRP1 PPIB GLRX CDK2AP2 PFDN2 NINJ2 TMEM123 MT1E UBE2L3 RPS20 ADRM1 HDIP1 TMEM243 LAMTOR2 NFKB2 MRPL41 ANP32E NDUFA1 RPSA HMGN1 LBH TUBA1B IL2RG GNL3 GNG8 PRDX4 H1-3 CTLA4 SHMT2 RPL28 RPS27L PFN1 YPEL5 FYB1 ATM DYNC1I2 NFKB1 PSMC1 SGPP2 RBL2 CXCR4 TUFM ZFP36 FKBP1A UTRN DUSP4 PDIA4 TMBIM1 TLE5 AREG ATF7IP CD84 HLA-B PTPN4 GIMAP7 HSPE1 IL27RA PSMA3 IL1R2 EBI3 MDFIC PABPC1 TMOD3 CFLAR SLC7A5 JTB SPCS2 H4C3 NIBAN1 GZMB LRRFIP1 PCED1B DNAJB11 GAPDH TRAPPC4 TIMM23 PCSK7 BIRC3 PIM2 PRDX2 ELAVL1 MRPL20 ITPA ACTR3 RNPS1 REL GBP2 CD177 MAP3K8 TBC1D4 TMEM179B PSME2 CXCR3 PDE3B STRAP TANK MRPS34 BCL2L1 FKBP2 HMGCS1 HADHB ATP5MC1 RPS27A HSPA4 DCPS OAZ1 TBCB TOMM22 APOBEC3G IL10 RPL5 POU2F2 NUCB2 DNAJC15 CD82 ICAM1 MRPL36 UBE2A TOP1 NDUFA2 BST2 LAPTM4B POLR2J3 FAU SLFN5 ATP5MK DR1 NDUFA13 TAPBP INPP4B TNRC6B COPE MAPK6 POLR2K SRPRB ALAS1 CD70 ETF1 SIT1 UBA52 HM13 KDM2B RPS7 CYB5B MAT2A MVP DDX39A GPI MRPL18 BZW2 STAT3 ATIC CD164 KLF3 MZB1 RPS15A PTP4A3 CTSA SDF2L1 NAMPT LDLRAP1 MICAL2 WARS1 ELOC PSMF1 MCL1 RPS18 ATP5PF RAB27A RPL35 PPM1G PHB2 ELOB SNX11 GIMAP2 GSTO1 GTPBP4 RPS3 RPS5 SH3BGRL COX8A ATP5F1C RPL22L1 PDCD5 NR4A1 RBM17 CCT6A DBI CARD16 GBP4 CXCR6 RPL21 CHMP1B IL21R MCUB RAB33A SYNGR2 OSTC LMAN2 XRCC6 GABARAP ATP6V0E1 CSK LRRC32 HLA-DPB1 CD40LG ARHGDIA MAF BCCIP ROMO1 HSP90AB1 NME1 RBKS PPP1R15A RPL34 PA2G4 IL32 TUBB FUBP1 TNFAIP3 GCNT1 FHIT REXO2 S100A6 EZR KLF2 TAGAP RPS25 DNPH1 C1orf162 TXNDC11 NR3C1 KDM5B HSP90AA1 RPL17 STIP1 SLC3A2 CLIC1 ASB2 RPS13 IKBKE CITED2 FAM110A CCR8 PSMB3 ETFA CTSW RPL13A EML2 HNRNPAB HNRNPR NOL7 PPP1CA RHOA SAP18 CD2 ILF3 NDUFV2 TNFRSF25 C21orf91 SERPINB9 MRPS23 LEPROT NACA CFL1 STAC PRDX5 COPZ1 RESF1 ARF4 AKIRIN2 LTV1 GADD45GIP1 SYNE2 ATP6V0C MT-ND4 TPI1 PAICS DDIT4 RPL38 MBP PPP1R11 UCHL3 RPS14 PRDM1 ANP32A RBM3 ETS1 COX20 CHMP2A HSPB1 BTG3 S100A4 CXCL13 SRPK1 SELENOT UQCR10 CD28 PSMA6 IFI6 GIMAP5 GNG5 SFT2D1 RAC1 NCF4 RPLP2 NCR3 YWHAH ZFP36L2 PDCD6 LMAN1 ARL1 COA4 PLK3 LTA VOPP1 C19orf53 LGALS1 DUSP10 YIF1A CD79B YBX1 RPL30 NFKBIZ SRA1 ICOS CDC123 SLC43A3 TRAF3IP3 RPL4 ANXA2 LAP3 SNRPD3 GABPB1 NCOA3 PRR13 LMNA IL4R MRTO4 CAPG LCP1 UBE2N IL7R MSN ERP29 EGR1 RPS3A CAVIN3 CASP1 PCBP1 H3-3A CMTM6 ACAP1 TPM4 PPP1R18 ILK DNAJA1 IGFLR1 PRMT2 CYCS ARID5B HILPDA CD55 PDIA6 HIVEP1 RAP1A COTL1 MOB3A NUTF2 PFKP SNX9 PSMB4 STOML2 EIF4B CTSB SOD1 LY75 RASSF5 ITK GADD45A IFITM1 HLA-C MT2A NOP16 OTUB1 TOX2 RPL32 SQSTM1 IQGAP1 AP2M1 CALR NFAT5 PIM3 ADSL PDIA3 PPIF FBLN7 ALDOA EIF3F SLAMF6 LAIR2 PARK7 WDR83OS CNIH1 CLEC2D NDUFB7 EIF4G1 P2RY8 TCF7 TM9SF2 NTRK1 AUP1 STX11 GRINA ANXA1 CALM2 RPS21 RAB10 GHITM DCAF13 SERTAD1 NDUFAB1 MRPS6 LGALS3 NOP10 GPX1 CCT4 CYBA RHOH CLTC ANXA7 PSMA5 GET3 CISD2 SUB1 MAST4 PRKAR1B STAT1 NDUFA12 MYD88 BBLN SH3BP1 PNISR PPA1 COX5B NOLC1 LPXN ACTN4 OAS1 IL1RN C1QBP PSMC3 MAGEH1 TPM3 HLA-A GPR171 SEC11C CRBN LYPLA1 HLA-DMA HLA-DPA1 CORO1A CTSC TIMM8B NDUFB3 NOP53 TM2D3 MAPK1IP1L MDH2 DGKA EFHD2 PSMB5 PGAM1 ARF6 PPIL1 RAC2 CCL20 F5 RBBP8 RPL29 PIK3R1 RPL19 ARPP19 COX6C MX1 ORMDL2 GCC2 MRPL57 TOMM5 TRAF1 RAB7A RAB11FIP1 MRPL51 DERL1 RPS19 PTPN1
Column: 41467_2026_76101_MOESM3_ESM.xlsx-Treg-Trm-gene

Genes (517): ATM YWHAB MT2A CD200 TC2N GBP1 FOS RPL21 GADD45G SESN1 FOSB CLEC2D PTPRC ANXA2R METTL8 TCAF2 PLIN2 IQGAP1 MAF VAV3 PDIA6 RBPJ GZMH RIPOR2 CD3G RPS5 PHACTR2 ZBTB38 DYNLL1 RPL36A COX8A RPL3 CFAP20 NOP53 GPX1 FOXN2 TUBA3D ERGIC3 KLRB1 STOM PRKAR1A ZEB1 ANKRD10 IL7R MAL CNN2 FDFT1 P2RY8 LYST ROMO1 CCL5 MAP1LC3A ETV6 AQP3 SORL1 LDLRAP1 HLA-C JAML CEMIP2 VDAC1 NCR3 FBXO32 NDUFV2 MT-ND3 MRTO4 HNRNPC ITM2A ATP6V0E1 CHN1 CCND2 BTG2 MTHFD2 SHMT2 RPL35 ZNF281 DDOST BHLHE40 EDF1 RPL27 CORO1B SNX9 RAB9A SEC11A TCF7 VSIR CLEC2B CCL4 SLC25A3 TMBIM6 CCNH SQSTM1 BIN2 CD151 MT-ND4 PKM TBC1D10C GZMM AKAP7 MGAT4A LY96 KLF3 ATP5MC3 PAK2 CTSW RPS18 MT-ND1 DUSP4 BIN1 GZMA ZCCHC12 PMAIP1 NABP1 RPS27 TNFRSF18 CD59 CACYBP NOPCHAP1 SS18 TNIP1 OAZ1 GRSF1 TNFRSF4 CNBP RPL22L1 MRPL57 NKG7 CTSA CYBA RPL13 ANXA2 TRAT1 RRS1 ACAP1 MT-ND2 PSAP SMCHD1 IL21R NMB ARID5B C12orf57 CD28 NAP1L4 GRAP2 CCDC167 FAM43A TASL TENT5C IRAG2 TNFAIP8 AZIN1 ITGA4 PIK3R1 HLA-DQA1 HLA-B TOMM34 ACTG1 CLPP PHPT1 RPL23A ARRB2 FCRL3 GPHN CPNE2 GEM PEBP1 F5 SRGN CH25H FLT3LG RPS27A RGS1 MRC1 SNRPN BIRC3 SNX5 RPL26 RPS16 RPS3 ZFAND5 NIBAN1 DNAJA1 CPSF6 CKS2 CD44 CTLA4 RNF213 RORA BTLA CDK14 GZMK PIK3IP1 EZR RPL13A HSP90AB1 HLA-A BACH1 STAT1 IGFL2 AHI1 EMP3 CALM1 POLR2E ETHE1 PTPN1 INPP4B IGFBP4 FKBP11 BST2 THADA MAT2B ST13 TMT1A VDR HLA-DPA1 ZC3H8 HSPA8 SNX11 ZC3H12D PLAC8 HOPX STMN1 MAGEH1 RAC1 INPP5F AKR1C3 PDE4D CCR4 STAM SUMO2 IL6ST CD55 SH2D2A SIRPG ARHGDIB IKZF1 MYL12A RPS17 FAAH2 CTBS RNF125 NFKBIA GIMAP7 LGALS3 TSPAN5 RPL39 S100A6 SOD1 GK SCML4 TBC1D4 NDFIP2 ZG16B RPS20 PELI1 PARK7 RPLP2 ANXA1 CD4 TSC22D3 COCH STAC HSPA1B SKAP1 RPL17 CAPN2 WARS1 RPL27A CIRBP LBH TNFAIP3 HSPA4 KLRG1 FKBP1A SEC11C ALDOA PIM2 SMCO4 PARP8 PDAP1 FOXP1 PGAM1 ARID5A GNG5 SOCS1 CCNI PGM2L1 GLB1 TMEM14C CUL9 KLF2 LGALS9 GAPDH GPX4 NOSIP CCND3 ATOX1 YPEL5 BCL2 IKZF2 CPM NPDC1 ELMO1 VCP NCOA5 GNG8 FAM174B EIF5 GATA3 MSI2 RPS6 PPIA CD99 DNPH1 CNIH1 DTHD1 TGIF1 ICA1 CDC25B CD69 CAMK4 BACC1 WDR1 SESN3 HLA-DRB5 RNF14 RPS3A HDAC9 CFLAR TANK TPM3 ETV7 SLC2A3 SAMD3 CCDC50 ADAM10 FABP5 HLA-DRA FAS HLA-DRB1 IKZF3 CD7 NCF4 RHOB HSPE1 WDR83OS ENTPD1 COPZ1 MYC TOX MBNL2 RPL7 GET3 RGS2 CD40LG SIRAL2 TOX2 SERINC5 TNFSF13B MEAF6 PCBP2 JUNB TIGIT GLUL GIMAP4 ELAPOR1 FBLN7 GPRIN3 CLNK RPL38 RHOC PCSK7 RPL10 ITGB7 CALR GZMB SPTAN1 RNF19A TRMT112 MYADM EOLA2 RPL32 CD27 CD79A SYTL3 ANXA7 PRDX3 STING1 ARHGAP45 HSP90AA1 SLA EPC1 C1orf162 CXCR6 ABLIM1 SERPINH1 ISCU DNAJB1 LIMS1 RHOA TOB1 ABCC1 VIM MYO1G RPL31 IL10RA UBC LRRC8D CALM3 PDE7B CD82 IL4R SYT11 RABGAP1L ITPR1 ATP5MC2 CD74 ANP32B PMCH NUDT5 SC5D SMAP2 PLA2G2C CARD16 GSTO1 KLF6 IL2RG CCDC6 EBI3 POR VAMP2 OXA1L H3-3A HLA-DPB1 GLCCI1 SH3BGRL CST7 PIM1 ACTB ARL6IP5 TLR5 SPOCK2 RPS12 SMS PRDX1 DUSP1 CD52 IFI27L2 RPS10 LPAR6 BATF CMTM6 RPS14 RHBDD2 CORO1A RUNX3 HSPA1A CBLB LMAN1 BBLN THEMIS DDX24 ENOX2 GOLGB1 GPR183 TLE5 MT-CO3 RPS2 BRK1 EVL RASGRP2 HSPB1 FKBP5 TIAM1 LAIR2 DARS1 SAP18 GIMAP1 HLA-DQB1 FYN CAPG NFKB2 EPHX2 TPI1 CD48 EIF3I PRKCH GABARAP CD83 IGFLR1 ZC3H7A FAM13A CYSLTR1 HSPD1 TAGLN2 RPS29 HILPDA ID2 COL9A2 HMOX1 HIVEP1 UCP2 ALOX5AP ALDH9A1 LMCD1 IRF4 RPL34 NR3C1 HLA-F IKZF4 ARF5 TSPYL2 PIP4K2A CPA5 MYO1F HCST SEPTIN6 TRABD2A
Column: 41467_2026_76101_MOESM3_ESM.xlsx-Treg-Tfr-gene

Genes (311): HSPA6 TERF2IP RPL23A PTTG1 RPL10A ZFP36L2 TNFSF8 KLF6 SERPINH1 NABP1 PIM1 CTSC RIPOR2 GADD45A CCDC117 SELENOW ODF2L JUNB DUSP1 ANXA2 NACA LGALS1 CCL20 NR4A1 MT-ND5 RPL9 HLA-C ARHGAP4 RPL11 RPS27A RPL3 INPP4B RHBDD2 PELI1 GADD45G STK17B SLC5A3 ZC3H12A BCAS2 ZFAND2A HSPD1 REX1BD GYPC EIF5 HSP90AA1 H2AX PDCL3 UBE2D2 PHLDA1 STIP1 OAZ1 DYNLL1 DNAJA1 PPP1R15A GZMK KLF2 PRDX1 IDI1 IFRD1 CDKN1A SYTL3 RPL14 FOXP3 EGR1 RBKS BTG2 GZMH ATF3 UGP2 CSRNP1 CITED2 FTH1 DNAJB1 CSF1 NEU1 RPS10 STAT3 RPL34 FCMR S1PR1 JUND RGS1 CORO1B CXCL13 ZFAND5 RNF125 RPL36A NGRN RHOB CCT4 CTSW NCF4 RPL10 GBP5 RPS4X DDIT3 BATF STK17A CDC42EP3 MAT2A RPS14 HSPA1A EIF4A3 RPL4 TRA2B TUBB MYLIP FTL CGAS RPS21 EPSTI1 PPP1R2 EMP3 STMN1 UBB TMSB10 RPL5 DEDD2 HLA-DRB5 HTATIP2 CRTAP P2RY8 MT-CO1 TIFA NUDC HSPH1 HERPUD1 GZMB RPL31 DEF6 FHIT RSL1D1 MT-CYB RPS23 ID2 RPS8 PLK3 PTGES3 LDHB BAG3 HSP90AB1 RGS2 RPS12 MT-ND2 SRSF7 CD3G TRABD2A TNF RPS7 SIRPG ODC1 HSPA4 HSPE1 IER2 TNFSF13B CACYBP H3-3B RPS17 DDIT4 PKM RPS6 GK EIF3L FKBP4 IL10RA TSC22D3 NPM1 RPS3A UBC SAT1 DNAJB6 CLK1 ID3 MID1IP1 NFKBIA RPL37A EEIG1 SOD1 PTP4A1 NFKBIZ TAGAP CDKN1B ARID5A MCL1 DUSP10 HLA-DMA JUN MT-ND1 TSPYL2 EEF2 RPS18 MT-ATP8 RBM3 CDC25B PCBP2 CIB1 CHORDC1 TUBA1A PMAIP1 RPL6 ARRDC3 DNAJB4 TNFSF14 AHSA1 RPS13 RPS16 RPS29 RPS26 IL32 TBC1D4 ITM2B BTG3 SOCS1 DNPH1 NUDT4 MT-ND6 PCBP1 MRPL18 PNRC1 RPL21 CKS2 MYADM GEM CCL5 EIF4A2 SESN1 CARD16 NFKBIE SLBP RPS5 DUSP2 ATP6V0C RGCC TRIM22 HSPA8 CDKN2C RPL7 LUC7L3 HSPA1B BTG1 MT-ND4L RPL35A STAT1 RPL27 MT-ND3 RPL27A ZFP36 PBXIP1 CD69 RPL18 SQSTM1 BIRC3 GZMA IKZF4 SRSF5 FOS ANKRD37 TCP1 CCL4 SOD2 SERP1 PBX4 C1orf162 ARHGEF1 GLA NOSIP TLE5 HNRNPLL NKG7 EIF3E ANXA1 CYCS DNAJA4 SOCS3 CD83 RPLP0 CD7 MT-CO3 CD52 ICOS ZFP36L1 PLIN2 FOSB TIGIT SCAND1 MT-ND4 UBE2B EEF1B2 LTB HSPB1 SERTAD1 RPL13A GPX1 GADD45B MAP1LC3B RPL38 MT-CO2 RPSA RPS3 BAX CD74 TXK RPL32 DUSP4 IER5 IL12RB2 DOK2 IRF1 LITAF GIMAP7 TNFAIP3
Column: 41467_2026_76101_MOESM3_ESM.xlsx-State-HSP-gene

Paper: PMC13586225 (part 2 of 11)
